Paper: PMC9463235
Gene lists read by software from the paper's tables and supplementary files (Rummagene). Names were converted to human gene symbols, whatever the organism studied; row order is not kept.

Column: 12035_2022_Article_2976.nxml--Authors
Caption: dysregulation of immune genes could have a role in the pathogenesis of schizophrenia (Table **5**)  Genes linking inflammation to schizophrenia; the chromosome location was identified through the Ensembl Archive site (www.ensembl.org). TGM2, Transglutaminase 2; POU2F2, POU Class 2 Homeobox 2; DUSP1, Dual Specificity Phosphatase 1; SPI1, Proto-Oncogene Spi-1; SOX11, SRY-Box Transcription Factor 11; IFNG, Interferon γ; TRIM37, Tripartite Motif Containing 37; PDGF BB, Platelet-Derived Growth Factor Subunit B; CAPN3, Calpain 3; HLA-C, Major Histocompatibility Complex I-C; HLA-DRA, Major Histocompatibility Complex DR α; CCL2, Chemokine (C–C motif) Ligand 2; CCL1, Chemokine (C–C motif) Receptor 1; EDG3, Endothelial Differentiation, Sphingolipid G-Protein-Coupled Receptor 3; GPX1, Glutathione Peroxidase 1; HLA-DPA1, Major Histocompatibility Complex II DP α 1; HLA-DRB3, Major Histocompatibility Complex II DR β 3; IFI16, Interferon, γ-Inducible Protein 16; IFNAR2, Interferon α Receptor 2; IL-17F, Interleukin 17F; IL-1A, Interleukin 1 α; IL-1B, Interleukin 1 β; ITGA1, Integrin α; LCP1/L-plastin, Lymphocyte Cytosolic Protein 1; LPL, Lipoprotein Lipase; LTC4S, Leukotriene C4 Synthase; MTHFD2, Methylenetetrahydrofolate Dehydrogenase NADP+ Dependent 2, Methenyltetrahydrofolate Cyclohydrolase; PLA2G2E, Phospholipase A2 Group IIE; PTGER4, Prostaglandin E Receptor 4; SOD2, Superoxide Dismutase 2; IL-10, Interleukin 10; IL-10RA, Interleukin 10 receptor subunit α; IL-10RB, Interleukin 10 receptor subunit βGatta et al., 2021 [44]POU2F2DUSP1SPI1SOX11IFNGTRIM37PDGF BBCAPN3Calabrò et al., 2015 [240]HLA-DRASchmitt et al., 2011 [239]CCL1EDG3GPX1HLA-DPA1HLA-DRB3IFI16IFNAR2IL-17FIL-1AIL-1BITGA1LCP1/L-plastinLPLLTC4SMTHFD2PLA2G2EPTGER4SOD2Xiu et al., 2016 [236]IL-10RAIL-10RB
Genes (26): GPX1, IL17F, LTC4S, SOX11, CAPN3, DUSP1, IL10RA, PTGER4, TRIM37, ITGA1, SOD2, LPL, IFNAR2, IFI16, PLA2G2E, MTHFD2, CCL1, IL1A, IL10RB, IFNG, HLA-DRB3, SPI1, POU2F2, S1PR3, HLA-DPA1, HLA-DRA
